Paper: PMC7311523
Gene lists read by software from the paper's tables and supplementary files (Rummagene). Names were converted to human gene symbols, whatever the organism studied; row order is not kept.

Column: 41598_2020_Article_66797.nxml--Pa16C_cells
Caption: regions with consistently DM CpGs as previously described for the pancreatic cell lines (Fig. **3**)  Categorization of gene promoters with differentially methylated (DM) CpGs associated with KRAS overexpression in SAKRAS lung cell lineOTX1PAX2PAX9SALL1SIM2SNAPC2SOX1SOX11SOX3TAF1TBX1TBX2TBX4TLX2TSC22D3ZFP161ZIC3ZNF132ZNF318ZNF630NGFNPYOXTSTC2MST4PDK3RPS6KA3MSI2OLIG2SEPT9TCL1A
Genes (51): GBX1 NEUROG2 HAND1 NFIC CALCA HUNK ELK3 KCNIP3 MAPK12 HOXC4 HOXC10 FOXC2 CCND2 CAMK2B CRIP1 FASTK HES2 BDNF HOXB1 HNF1A MAP3K6 PDGFRA GDF7 ASCL2 CD40 GSX1 CSF1 HAND2 FOXE1 OTP CBX4 OSR1 CXCL12 NKX6-1 KL EOMES KDR HOXD9 FGF19 EXT2 HOXD3 CD81 HOXD4 IRF4 HOXD12 NKX6-3 E2F2 EYA2 IL10RA LCK EBF4

Column: 41598_2020_Article_66797.nxml--Pa01C_cells
Genes (29): PROM1 TLX2 TULP1 TUB PFDN5 PENK UNCX VENTX OTP ZBTB16 SIX3 TCF7 SCGB3A1 LEFTY1 ZSCAN12 TNK2 NKX6-1 LTBP3 WHR1 RAX PTH2 ZAR1 PDGFRA RREB1 RING1 ZFP28 NKX6-3 SECTM1 SALL4

Column: 41598_2020_Article_66797.nxml--PANC-1_cells
Genes (52): IGF2R FIP1L1 HMX3 LMTK1 HOXB3 GBX2 BACH2 CCK CDC42BPB FGFR1 ATOH7 BRCA1 HOXB4 BTF3 CSRP1 CDKL3 GRHL1 HOXC8 HOXB13 ARNT ERMP1 GLI3 CMTM1 FYN HOXA5 EYA4 ELK4 BAZ2B CSRP2 EN1 DKK1 BRF1 FGR CNPY3 HIF3A FOXE3 BMP3 BRAF HOXD1 ESRRG HOXB8 FGF11 EPO ESR1 CUX2 HOXA9 CMTM3 FOXG1 FZD10 IFITM1 TMEM121B ADAM17

Column: 41598_2020_Article_66797.nxml--Panc_10_05_cells
Genes (55): SALL1 FGF9 SAMD4B PBK HOXA9 PRDM6 MIXL1 GAS7 MED24 LIN28A OLIG1 IRF7 NFYC IRX2 FGF20 GREM1 SIM2 HOXD8 PDLIM5 PPARG FGF5 NEUROG3 FGF2 SALL3 IRX1 HOXC8 KITLG PHOX2A MAPK7 HSP90AB1 PRDM13 ITGB3 NEUROG1 IL17RA GDNF NEK10 POU3F2 RUNX3 NEK3 HOXD1 NTRK3 INSM2 PRDM14 LMX1B RARG POU4F1 PLAGL1 NCALD GNAS RBBP9 MME MKX NGFR NRBP1 MYO3A

Column: 41598_2020_Article_66797.nxml--Unnamed_4
Genes (45): ZMYND11 POU3F2 SMARCA5 ZBTB22 SNRK YBX2 TSC22D2 VSX1 PTHLH TAF3 ZNF18 ZNF211 PPARG NRG3 ZNF232 ZNF219 TNFRSF8 ZFP30 TNFRSF10B SEMA6D TNFSF13 VAX1 TSHZ3 ZBTB21 ULK2 ZNF682 ZNF135 ZNF124 UTF1 ZNF318 SGK1 PINK1 TRIM27 ZIC1 TWIST1 SLIT1 ZNF207 TRIM13 POU4F1 ZNF268 THRB TMF1 ZNF532 TOP1 STYK1

Column: 41598_2020_Article_66797.nxml--Unnamed_5
Genes (38): JAK2 MATK DDR1 TNFRSF8 RYK HMX2 PRKD1 ZNF213 JAK3 MAP2K1 LHX8 CDK6 CCND2 HOXB1 PDGFA NKX2-2 IFNL3 SOX8 NCAM1 HIPK3 TWIST1 GDF6 HMGB2 NRG3 EZH1 ALX1 MAPK4 NEUROG1 ZNF593 PAX3 FGF20 EIF2AK2 SEMA6B IRX1 ALX3 TLX2 TCL1A KDM3B

Column: 41598_2020_Article_66797.nxml--Unnamed_6
Genes (51): ZNF331 HOXB13 HOXB2 EPO PAX1 BARHL2 CALCA PHOX2B NKX6-2 FGF11 EYA4 CD248 DBX2 BNC1 ESR1 BRF1 HIC1 MSC DMRTA2 NKX2-5 DBX1 RIOK3 DLX1 GFI1 DCLK2 FOXB1 HOXA9 MKX FGF2 BHLHE22 GCM2 FEZF2 HOXD3 DMRT1 CDH2 HOXC9 IRF7 PAX7 ID4 MSX1 ALX4 ULK2 CMTM2 HOXA6 FGF12 NEK9 PINK1 PDK2 CDKL3 GREM1 GBX2

Column: 41598_2020_Article_66797.nxml--Unnamed_7
Genes (31): NGF SLIT1 RNF2 TCF4 ZNF256 PHOX2B SLIT2 PITX2 MKX HAMP ZNF16 GRP RORB PHOX2A SALL3 PSPN ULK2 PDX1 PAX7 PRDM13 RUNX3 ZNF331 NKX6-2 TBX3 ZNF18 SEMA5A ZIC1 NKX2-5 MSX1 HOXD3 PLAGL1

Column: 41598_2020_Article_66797.nxml--Unnamed_8
Genes (19): CXCL5 ID3 PRDM8 PAX1 NECTIN2 NKX3-1 KL CCND1 MLLT6 NKX2-5 CSNK1A1 YAF2 BRAF ZNF222 TBX2 ZNF213 KLF14 TCF7L2 MSX2

Column: 41598_2020_Article_66797.nxml--Unnamed_9
Genes (60): BCR HLX HCK GSC2 EGR3 BMP8A CDH1 INSR HOXC13 AIRE FAM3B HAND1 DMPK HEYL CDKL2 HOXD1 LEF1 IRF6 DDX6 ICOSLG HNF1A IRF8 GRP HR GSX1 GATA5 CSNK1G2 CUX2 EBF4 FOXB1 CXCL16 GFI1 ISL1 BMP7 GDF10 EDN3 FOXD3 FGFR1 FOXF1 FGF6 ETV7 GP1BB FOXA2 EPHA6 ACVR1C CDH11 HUNK HES4 HMX3 CDH2 FGF22 FZD10 EMX1 BRCA1 HNF1B FLT3 GDF7 BMP2 HAND2 DAPK1

Column: 41598_2020_Article_66797.nxml--Unnamed_10
Genes (57): THRB RAX TNFSF12 NKX6-2 STK33 PITX3 RORB VEGFC THBD SYK STK32B LAMP3 RLN3 YBX2 POU3F1 ZNF334 PBK TOX LSR ZNF701 NRG1 VENTX WT1 ZNF229 ZAR1 NEUROG1 NKX2-6 NRG3 STK32A TYMP ISL1 KSR2 TBX5 LTBP2 PBX4 MAST4 TNK1 STC2 MME INSR WNK2 ZSCAN12 PHF11 RARA ZFP37 SIX2 PER1 SIM2 MDK MAF MST1R NFATC4 KDR NGF SEPTIN9 XPA NRIP1

Column: 41598_2020_Article_66797.nxml--Unnamed_11
Genes (9): RIPK3 CALCA BRF1 ZFP30 PRKAA2 NEUROG1 ASCL1 CCK MKX

Column: 41598_2020_Article_66797.nxml--Unnamed_12
Genes (29): GSC IRX3 HOXB4 HOXB13 ESR2 CBFA2T3 FGFR1 CASZ1 FOXE3 IRX2 LEF1 FEZF2 FANCA GBX2 HOXA9 IFITM1 CDC42BPB NPY HOXB8 ZNF875 RGCC FOXI1 LYL1 HOXB2 BNC2 FGF2 EVX2 CMTM2 GRP

Column: 41598_2020_Article_66797.nxml--Unnamed_13
Genes (29): PCGF3 SALL3 ZIC1 ZBTB17 ZNF236 LHX4 NEK3 RARG TNFRSF1B PAX7 RUNX3 ZFP28 TBXT TLX3 IRX2 LYL1 MSX1 ZBTB16 HOXB8 VEZF1 SLIT1 SEMA5A LIN28A MSC SCT NTRK3 TUB SALL1 IRX3

Column: 41598_2020_Article_66797.nxml--SAKRAS_cells
Genes (35): CDX1 BRCA1 GP1BB HOXA5 ETV7 GATA5 FEZF2 FUT4 BARHL2 FEV HOXA2 HES5 CTNNB1 PAX7 FLT1 ULK2 HES6 NPPC FGF22 APLN STK32C HAND1 CMTM2 GUCY2D FOXA2 EPHA8 PYY HHEX CDX2 MYRF CSNK1D HNF1B BARX2 FHL2 GBX2

Column: 41598_2020_Article_66797.nxml--Unnamed_1
Genes (18): IRX3 UTF1 POU3F2 PAX7 VAX1 UNCX IRX1 NKX2-3 ZIM2 ULK2 HOXA5 KLF11 TBX3 MYBL2 SOX21 NKX6-2 PRDM2 KEAP1

Column: 41598_2020_Article_66797.nxml--Unnamed_2
Genes (38): HIC1 HOXA9 ADM2 NKRF IL13RA1 GSC PTPRJ CD8A PAX2 BRDT ISL2 LHX2 FOXG1 FOXO4 OLIG2 EMX1 CDKL5 HSF4 GAL GDF7 FGF13 NFYB IRAK3 HEYL FOXC2 GNAS TLX2 EDN3 AMER1 FASTK AFF2 ELF4 CD151 OTX1 CRIP1 CITED1 LMX1A MAPK4

Column: 41598_2020_Article_66797.nxml--Unnamed_3
Genes (31): SOX3 NPY OLIG2 RPS6KA3 TAF1 OTX1 SOX11 ZIC3 TCL1A MSI2 PDK3 TBX4 ZBTB14 PAX9 STK26 SIM2 SEPTIN9 PAX2 TBX2 TBX1 OXT SALL1 TLX2 NGF ZNF630 SNAPC2 SOX1 TSC22D3 ZNF318 ZNF132 STC2
